Source: Rummagene, which extracts columns of genes from supplementary tables. Genes are given as human symbols even where the study used another organism, and not in the table's order.

Genes (39): ECE2, SEC31A, THTPA, NAA38, CARM1, OS9, JPT1, RCBTB1, RBM48, NIPAL3, MGME1, POMGNT1, COPS3, ABCE1, ALG3, SEC22A, GPBP1, NTMT1, HLCS, NDUFA12, STOX2, UBR4, ZNRF1, CTDSP1, CCNI, DDX41, TRABD, SIN3B, PACS2, WDR6, METTL17, SARNP, RPAP1, FASTK, HSP90AB1, MAGT1, ZNF675, RBM6, ZBTB25
Column: fgene-10-00278.nxml--Gene_symbol
Caption: ME event. The detailed information and illustration of these particular AS events are summarized (**Table 1**)  Detailed information of specific AS events involved in each AS signature and final prognostic modelCARM1ZBTB25GPBP1ZNRF1DDX41CTDSP1OS9HN1THTPANTMT1MGME1SEC31ASEC22AALG3PACS2ECE2HSP90AB1MAGT1RCBTB1SIN3BSARNPZNF675STOX2NIPAL3NDUFA12UBR4COPS3ABCE1CCNIRPAP1HLCSRBM48RBM6METTL17POMGNT1TRABDWDR6FASTKNAA38

Genes (67): QKI, PTBP2, MBNL1, ELAVL3, SRSF4, RBM4, ELAVL1, HNRNPU, SRSF2, SRSF10, RBFOX2, SRSF6, HNRNPA0, HNRNPH2, HNRNPH1, ELAVL2, SFPQ, PTBP1, SRRM1, ZRANB2, TRA2B, SRSF3, RBM25, SYNCRIP, HNRNPH3, ESRP1, HNRNPDL, CELF2, HNRNPK, KHDRBS1, SRSF11, HNRNPC, NOVA2, FMR1, RBFOX1, NOVA1, SRSF5, FUS, SRSF7, YBX1, TRA2A, HNRNPA3, ELAVL4, SRSF9, HNRNPD, HNRNPL, HNRNPA1, DAZAP1, CELF1, TIAL1, HNRNPM, PCBP1, KHSRP, ESRP2, HNRNPF, SF1, SF3B1, KHDRBS3, RBMX, HNRNPA2B1, TARDBP, SRSF1, RBM5, KHDRBS2, PCBP2, HNRNPLL, TIA1
Column: Table_1.XLSX-Sheet1-Gene_Symol
Caption: A list of 67 human SF was extracted from the SpliceAid 2 database3 (**Supplementary Table S1**)  Collection of 67 human splicing factors from the SpliceAid 2 database  Click here for additional data file

Paper: PMC6448481
